Paper: PMC12419271
Gene lists read by software from the paper's tables and supplementary files (Rummagene). Names were converted to human gene symbols, whatever the organism studied; row order is not kept.

Column: medi-104-e44135-s001.xlsx-Supplementary_Tables_S1-Gene
Genes (21): NFAT5 CUX2 HNF4G PDZK1 SLC17A1 TM4SF4 BICC1 HNF4A IGF1R PNPLA3 MLXIPL SHLD2 ZNF318 USP34 GCKR SLC2A9 SBF2 BCAS3 ABCG2 SESN2 NRXN2
